Gene lists read by software from the paper's tables and supplementary files (Rummagene). Names were converted to human gene symbols, whatever the organism studied; row order is not kept.

Genes (6): WWP1, HUWE1, UBR5, UCHL1, USP5, NEDD4L
Column: fnmol-14-674914.nxml--The_names_of_the_enzymes
Caption: a basis for future research on the role of protein ubiquitination in inflammatory pain (**Table 2**)  Available potential targets of E3 ubiquitin ligases and DUBs for chronic painWWP1Fbxo3Fbxo45APC/CNEDD4-2Peli1c-CblHUWE1UBR5USP5UCHL1

Paper: PMC8194701
